Source: Rummagene, which extracts columns of genes from supplementary tables. Genes are given as human symbols even where the study used another organism, and not in the table's order.

Genes (5): SPP1, MUC1, LIF, CD44, IGF1
Column: main.nxml--Cytokine_growth_factor
Caption: interactions during implantation from bodies of previous studies on this subject as summarized in **Table 1**  Sources and roles of cytokines, growth factors and macromolecules mediating and modulating implantation process in mammalian speciesITGOPNIGFLIFHACD44MUC1

Paper: PMC6161864
